Paper: PMC12334547
Source: Rummagene, which extracts columns of genes from supplementary tables. Genes are given as human symbols even where the study used another organism, and not in the table's order.

Column: ECE3-15-e71975-s005.xlsx-Table_S9-Unnamed_8
Genes (5): MT-ND5, OCA2, MT-CO3, MT-ATP8, MT-ND2

Column: ECE3-15-e71975-s005.xlsx-Table_S9-Unnamed_12
Genes (6): MT-ATP6, MT-ATP8, MT-ND2, PSMD1, MT-CYB, TBXT

Column: ECE3-15-e71975-s005.xlsx-Table_S9-Unnamed_13
Genes (6): MT-ATP8, OCA2, MT-ND6, PSMD1, MT-ATP6, MT-CO3

Column: ECE3-15-e71975-s005.xlsx-Table_S9-Unnamed_14
Genes (7): MT-CYB, MT-ATP6, MT-ND4L, MT-CO3, TBXT, PSMD1, MT-ND1

Column: ECE3-15-e71975-s005.xlsx-Table_S9-Unnamed_16
Genes (7): MT-ND5, MT-ND6, MT-CYB, MT-ND4, OCA2, FUT1, PSMD1

Column: ECE3-15-e71975-s005.xlsx-Table_S9-Unnamed_17
Genes (6): MT-ND5, MT-CYB, FUT1, MT-ND1, MT-ND4, PSMD1

Column: ECE3-15-e71975-s005.xlsx-Table_S9-Unnamed_18
Genes (6): OCA2, MT-ND5, MT-ND4L, MT-ND4, PSMD1, CYRIB

Column: ECE3-15-e71975-s005.xlsx-Table_S9-Unnamed_20
Genes (7): TBXT, MT-ND5, MT-ND3, FUT1, MT-ND4L, MT-ND6, MT-ND4

Column: ECE3-15-e71975-s005.xlsx-Table_S9-Unnamed_21
Genes (9): MT-ND6, TBXT, FUT1, MT-CYB, MT-ND5, PSMD1, MT-ND4L, MT-ND4, MT-ND3

Column: ECE3-15-e71975-s005.xlsx-Table_S9-Unnamed_22
Genes (7): MT-CYB, MT-ND4, MT-ND4L, OCA2, MT-ND6, MT-ND5, FUT1

Column: ECE3-15-e71975-s005.xlsx-Table_S9-Unnamed_23
Genes (7): MT-ND1, TBXT, MT-ND4, MT-CYB, OCA2, MT-ND4L, PSMD1

Column: ECE3-15-e71975-s005.xlsx-Table_S9-Unnamed_24
Genes (6): MT-ND1, TBXT, PSMD1, MT-ND6, MT-CO3, MT-ND4L

Column: ECE3-15-e71975-s005.xlsx-Table_S10-Table_S10_CODEML_analyses_of_selection_on_mitochondrial_genes_in_Anomura_crabs
Genes (13): MT-CO2, MT-CYB, MT-ATP8, MT-ND2, MT-ND1, MT-CO1, MT-ND4L, MT-ND3, MT-ND4, MT-CO3, MT-ND5, MT-ATP6, MT-ND6
